Paper: PMC9078807
Gene lists read by software from the paper's tables and supplementary files (Rummagene). Names were converted to human gene symbols, whatever the organism studied; row order is not kept.

Column: IJG2022-2417351.nxml--Gene
Caption: their respective correlation coefficients, including 10 OS-related DEIRRGs (Table 1) and 11 EFS-related DEIRRGs (**Table 2**)  The information of 11 EFS-related IRRGs by multivariate Cox regression analysisGNAI3PTGER2OPRK1RIPK2NLRP3KIF1BHIF1AACVR2AATP2B1LPAR1GABBR1
Genes (11): ATP2B1 ACVR2A PTGER2 RIPK2 GNAI3 KIF1B GABBR1 HIF1A OPRK1 LPAR1 NLRP3
